Paper: PMC10971686
Source: Rummagene, which extracts columns of genes from supplementary tables. Genes are given as human symbols even where the study used another organism, and not in the table's order.

Column: pcbi.1011944.s002.csv--Unnamed_0
Genes (96): AKT1, AKT2, AKT3, ARAF, ATF2, ATM, BCL2, BRAF, CDKN1A, CDKN2A, CREB1, DUSP1, EGFR, ELK1, FGFR1, FGFR2, FGFR3, FGFR4, FOS, FOXO3, FRS2, GAB1, GADD45A, GADD45B, GADD45G, GRB2, HGF, HIF1A, HRAS, JUN, KRAS, LDHA, LDHB, MAK, MAP2K1, MAP2K2, MAP3K1, MAP3K2, MAP3K3, MAP3K4, MAP3K7, MAPK1, MAPK10, MAPK11, MAPK12, MAPK13, MAPK14, MAPK3, MAPK8, MAPK9, MDM2, MET, MYC, NRAS, PDHA1, PDHA2, PDK1, PIK3CA, PLCG1, PLCG2, PPP2CA, PRKCA, PRKCB, PRKCG, PTEN, RAF1, RPS6KA1, RPS6KA2, RPS6KA3, RPS6KA4, RPS6KA5, RPS6KA6, RPS6KB1, RPS6KB2, SLC16A1, SLC16A3, SLC16A7, SLC16A8, SLC2A1, SLC2A2, SLC2A3, SLC2A4, SMAD2, SMAD3, SMAD4, SOS1, SOS2, SPRY2, TAOK1, TAOK2, TAOK3, TGFA, TGFBR1, TGFBR2, TGFBR3, TP53
